Source: Rummagene, which extracts columns of genes from supplementary tables. Genes are given as human symbols even where the study used another organism, and not in the table's order.

Genes (9): COL1A1, COL8A1, FGF7, GAPDH, ITGB8, KRT14, KRT5, MGP, VCAM1
Column: fimmu-16-1503007.nxml-Table_2-Gene

Genes (44): ABCC2, ADM, C11orf87, CDK15, CLEC3B, COL8A1, CPM, CRLF1, CXCL1, CXCL6, CXCL8, FDPS, FGF7, GLIPR1, HAS2, HMOX1, IL33R, MATN2, MGP, NRG1, OTOGL, PID1, PLIN2, PLP1, PLPPR4, PLXNA4, PRG4, RDH10, RERG, RGS4, ROR2, ROS1, SAA1, SAA2, SCN7A, SLITRK1, SPARCL1, SUSD2, TFPI2, TNC, VCAM1, VIT, XPNPEP2, ZNF385D
Column: Table1.docx-0-Gene

Genes (45): AKR1C1, AKR1C2, AKR1C3, APOD, ARHGDIB, ARL4C, BDKRB2, C8orf34, CCL2, COL3A1, DNAJC6, DPP4, EGR3, ENC1, ENPP2, ENTPD1, F3, GFRA1, GGT5, GRIA1, HSPB7, ITGB8, JAG1, KCNQ3, LBH, MAMDC2, MAMLD1, MANF, MAP2, MOK, NEGR1, NR4A3, OSR2, PDE1A, PDE3A, PDE4D, PLCB4, PRKD1, PTPRQ, TAGLN, TMEM45A, TNFSF10, TRIB2, ZC3H12B, ZNF385D
Column: Table1.docx-0-Gene_1

Genes (42): ACAT2, ADAMTS1, ADAMTS9, ADD2, BHLHE41, CAVIN2, CHID1, COL1A1, CXCL5, GLIS3, GPAT3, GRAMD4, GUCY1A2, HPD, IFITM3, IGFBP2, IGFBP7, LURAP1L, MAOA, MELTF, MVD, OPN3, OSGIN1, PCDH7, PDE7B, PDK4, PIK3R3, PILRA, PLEKHG4, PRODH, PTGIS, S1PR1, SERPINB9, SLC12A8, TAS2R13, TLR6, TMEM158, TMEM196, TNFRSF11B, TRIM16, WNT5A, XRCC2
Column: Table1.docx-0-Gene_2

Paper: PMC12146274
